Gene lists read by software from the paper's tables and supplementary files (Rummagene). Names were converted to human gene symbols, whatever the organism studied; row order is not kept.

Genes (5): COL9A2, COMP, MATN3, COL9A1, COL9A3
Column: 12891_2020_3222_MOESM2_ESM.docx-0-Gene
Caption: Additional file 2. The frequencies of two known variants in public database

Paper: PMC7140548
